Paper: PMC12619321
Gene lists read by software from the paper's tables and supplementary files (Rummagene). Names were converted to human gene symbols, whatever the organism studied; row order is not kept.

Column: 13018_2025_Article_6389.nxml-Table_3-Unnamed_0
Genes (5): ATP5PF, F2, F3, F5, F7
